Paper: PMC5519014
Source: Rummagene, which extracts columns of genes from supplementary tables. Genes are given as human symbols even where the study used another organism, and not in the table's order.

Column: emm201769a.nxml--Gene
Caption: I Master Mix (Roche). The specific primers used for each gene are shown in **Table 2**  Primers used for qRT-PCRA20AP1ATG5ATG7ATG12ATG16L1BCL2BECN1GAPDHIKKαIKKβIKKεIKKγIRAK4IRAKMIRF3IRF4IRF5IRF7IRF8IRF9MyD88SOCS1RIP1TAK1TBK1TIRAPTRAF1TRAF3TRAF4TRAF6
Genes (24): ATG12 ATG16L1 ATG5 ATG7 BCL2 BECN1 GAPDH IRAK3 IRAK4 IRF3 IRF4 IRF5 IRF7 IRF8 IRF9 JUN SOCS1 TBK1 TIRAP TNFAIP3 TRAF1 TRAF3 TRAF4 TRAF6
